Paper: PMC8367402
Gene lists read by software from the paper's tables and supplementary files (Rummagene). Names were converted to human gene symbols, whatever the organism studied; row order is not kept.

Column: jast-63-4-919.nxml--Gene
Caption: Agilent Fast Real-Time PCR System using. The sequences of the primers are given in **Table 1**  Forward and reverse primers for real-time PCR for specific gene mRNAGAPDHPax3Pax7MYODMYOGMYF5MRF4PPARγC/EBPαC/EBPβSREBP1GPR43SCDCPT-1βACSL3AMPKαLPLFASNGPAT3PLIN1PLIN2PLIN3CD36LeptinADI
Genes (16): ACSL3, CD36, FASN, FFAR2, GAPDH, GPAT3, LPL, MYF5, MYF6, MYOD1, MYOG, PLIN1, PLIN2, PLIN3, SCD, SREBF1
